Paper: PMC11578826
Source: Rummagene, which extracts columns of genes from supplementary tables. Genes are given as human symbols even where the study used another organism, and not in the table's order.

Column: Table1.DOCX-0-Gene_name
Genes (5): SIRT1 CYP8B1 NR0B2 CYP7A1 NR1H4
